Source: Rummagene, which extracts columns of genes from supplementary tables. Genes are given as human symbols even where the study used another organism, and not in the table's order.

Genes (7): FBXO31, HIPK2, MYH9, OPTN, RHOH, SLC9A2, SMARCB1
Column: elife-44161-supp3.xlsx-3_SvABA-PEDS0005_T1-Unnamed_34
Caption: region following the C-terminal end of C1orf116, yielding a non-functional allele (Figure 1d and **Supplementary file 3**)  Structural changes identified by SvABA in CLF_PEDS0005_T

Genes (7): BCR, C1orf116, CADPS2, FBXO31, OPTN, RHOH, SLC9A2
Column: elife-44161-supp3.xlsx-3_SvABA-PEDS0005_T1-Unnamed_35
Caption: region following the C-terminal end of C1orf116, yielding a non-functional allele (Figure 1d and **Supplementary file 3**)  Structural changes identified by SvABA in CLF_PEDS0005_T

Genes (62): ADCY3, ANLN, ARHGAP11A, ASF1B, AURKB, AVPI1, BIRC5, BRCA1, BRI3BP, BUB1, C6orf62, CCN1, CCNA2, CCNB1, CCNF, CDC20, CDCA8, CDKN1A, CENPE, CENPF, CHPF2, CLU, CYLD, DBF4, DCK, DLGAP5, DUSP5, FOXM1, GTSE1, HMMR, KIF11, KIF15, KIF22, KIFC1, KREMEN2, MKI67, MMS22L, MSN, NCAPD2, NDC80, NDRG1, NDRG4, NEK2, OIP5, P4HA2, PAQR4, PBK, PEA15, PLK1, PPP1R3E, PSRC1, RIOK3, SAPCD2, SEMA7A, SPAG5, SRD5A3, TMEM121, TOP2A, TTK, UBE2C, UBE2H, UBL3
Column: elife-44161-fig4-data2.xlsx-Figure_4-source_data_2-HGNC_symbol; elife-44161-fig4-data2.xlsx-Figure_4-source_data_2-Ensembl_ID
Caption: re-expression of SMARCB1 and were inversely differentially expressed with treatment with MLN2238 (Figure 4d; **Figure 4—source data 2**)  Source data for Figure 4d

Genes (19): ARF1, ATP1A1, BIRC5, BRD4, CDK1, CDK6, CUL1, KIF11, KPNB1, MTOR, PLK1, PSMB1, PSMB2, PSMB5, PSMD1, PSMD2, RRM1, TOP2A, XPO1
Column: elife-44161-supp7.xlsx-7_Venn-Supp_Table_7_Venn_of_RNAi_CRISPR-Cas9_and_small_molecule_screens
Caption: can be categorized into genes involving the ubiquitin-proteasome system, cell cycle and nuclear export (**Supplementary file 7**)  Overlap between RNAi, CRISPR-Cas9 and small-molecule screens

Genes (7): ANKRD42, POLR2L, SFRP1, SMARCB1, TERF2IP, TP53, TTC28
Column: elife-44161-supp4.xlsx-4_SvABA-PEDS9001_T-Unnamed_34
Caption: fusion of intron 10 of PLEKHA5 to intron 6 of SMARCB1 (Figure 1f and **Supplementary file 4**)  Structural changes identified by SvABA in CLF_PEDS9001_T

Genes (6): PLEKHA5, POLR2L, SFRP1, TERF2IP, TP53, TTC28
Column: elife-44161-supp4.xlsx-4_SvABA-PEDS9001_T-Unnamed_35
Caption: fusion of intron 10 of PLEKHA5 to intron 6 of SMARCB1 (Figure 1f and **Supplementary file 4**)  Structural changes identified by SvABA in CLF_PEDS9001_T

Genes (1413): AADAT, ABAT, ABCA2, ABCA3, ABCA7, ABCB10, ABHD10, ABHD12, ABHD14A, ABHD17C, ABHD3, ABHD4, ABL2, ACACB, ACADM, ACADSB, ACAP1, ACAP3, ACBD4, ACBD7, ACOT13, ACSF2, ACSM3, ACTR1B, ADAM22, ADAM32, ADAP1, ADCK1, ADCY3, ADCY6, ADGRB2, ADORA1, ADRA2C, ADRM1, ADSS1, AGER, AGFG2, AGL, AGPAT1, AGRN, AHSA1, AIF1L, AIG1, AKAP12, AKAP5, AKR1B1, AKR7A2, ALAD, ALDH16A1, ALDH3A2, ALDH5A1, ALDH6A1, ALDH7A1, ALG6, ALKBH6, ALOXE3, AMACR, AMT, AMY2B, ANAPC11, ANAPC16, ANGPTL4, ANK1, ANKRD36, ANKRD36B, ANLN, ANO8, ANP32A, ANTKMT, ANTXR1, ANXA11, ANXA4, AOC2, AOX1, AP5Z1, APBB3, APEH, APLP1, APOL2, APOM, ARC, ARHGAP11A, ARHGAP33, ARHGAP4, ARHGEF17, ARHGEF39, ARHGEF40, ARHGEF9, ARL2, ARL4D, ARL6IP4, ARMC2, ARMC7, ARPIN, ARSD, ARV1, ASB13, ASF1B, ASIC1, ASPM, ASRGL1, ATAD3B, ATF3, ATG10, ATG14, ATG16L2, ATG2A, ATG4A, ATG9B, ATOSB, ATP23, ATP6V0E2, ATP6V1B1, ATPAF1, ATRAID, AURKA, AURKB, AVPI1, AXIN2, B3GALT9, B4GALNT1, B4GALNT4, B4GAT1, BACE1, BAG3, BBLN, BBS2, BCAM, BCKDHB, BCKDK, BCL2L2-PABPN1, BCL7C, BCO1, BCOR, BDH2, BEX3, BHLHE40, BIRC5, BIVM, BIVM-ERCC5, BLOC1S1, BMF, BMP1, BNIP3L, BORA, BRCA1, BRCA2, BRF2, BRI3BP, BRIP1, BSDC1, BUB1, C11orf71, C16orf46, C16orf86, C16orf95, C17orf67, C1QL1, C1QL4, C1QTNF6, C1R, C20orf96, C21orf58, C2CD5, C2orf15, C3, C3orf18, C3orf52, C4orf33, C5, C5orf34, C6orf62, C9orf40, C9orf72, CA11, CA9, CACNA1D, CACNA1G, CACNA1I, CACNG7, CACNG8, CACYBP, CALM2, CALM3, CALY, CAMK2N2, CARF, CASKIN2, CAT, CATIP, CBR4, CBX5, CBX7, CBX8, CCDC106, CCDC110, CCDC138, CCDC25, CCDC28B, CCDC69, CCDC74A, CCDC74B, CCDC78, CCDC8, CCDC92, CCDC92B, CCK, CCL26, CCM2L, CCN1, CCNA2, CCNB1, CCNB2, CCNF, CCNI2, CCT6B, CD34, CD68, CD79A, CD99L2, CDC20, CDC37, CDC42EP2, CDC42EP4, CDC7, CDCA2, CDCA7, CDCA8, CDH24, CDH4, CDHR3, CDK1, CDK18, CDKN1A, CDKN2C, CEACAM19, CELSR1, CELSR2, CENPA, CENPE, CENPF, CENPK, CENPM, CENPS, CEP120, CEP162, CEP63, CERCAM, CERS1, CES3, CETN3, CFAP221, CGN, CGREF1, CHEK2, CHGA, CHMP1B, CHMP5, CHORDC1, CHPF2, CHST14, CHST4, CHTF18, CIB2, CILK1, CIT, CKAP2L, CLCN2, CLDN14, CLEC11A, CLIP1, CLK1, CLK3, CLN8, CLSTN2, CLU, CLYBL, CMC4, CNFN, CNIH2, CNST, CNTLN, CNTNAP1, CNTNAP3, CNTRL, COA5, COL26A1, COL9A1, COL9A3, COMMD8, COMTD1, COPG2, COQ2, COQ3, COQ8B, CORO1A, COX18, COXFA4L2, CP, CPEB1, CPOX, CPS1, CRACD, CRACDL, CRACR2B, CRAT, CRCT1, CREBRF, CREM, CRIP2, CRISPLD1, CROCC, CROT, CRY2, CRYL1, CSF3, CSRNP1, CSTB, CTDSP1, CTDSPL, CTNNBIP1, CTSD, CTSH, CTSL, CTXN1, CXXC4, CXXC5, CYB5D2, CYB5R1, CYB5R5, CYLD, CYP26A1, CYS1, CZIB, D2HGDH, DAG1, DAGLA, DAGLB, DAP3, DBF4, DBP, DCAF4, DCK, DCLRE1A, DCUN1D3, DDB2, DDIT3, DDX27, DECR1, DEDD2, DEFB103A, DEFB103B, DEFB4A, DEK, DENND2C, DENND6B, DEPDC1, DEPDC1B, DGAT2, DGCR6, DGCR6L, DHDDS, DHFR, DHRS7B, DHTKD1, DIS3L, DLG3, DLGAP5, DMAC1, DMTN, DMXL2, DNA2, DNAAF3, DNAJA1, DNAJB1, DNAJB13, DNAJB4, DNAJB6, DNAJB9, DNAJC2, DNASE2, DNM3, DNPH1, DNTTIP2, DOC2A, DPH3, DPH6, DPM3, DPYSL5, DSN1, DTWD2, DUSP1, DUSP5, DUT, DYNC1I1, DYNC2I2, E2F7, EAF1, EBAG9, ECT2, EEF1A2, EEF2K, EEFSEC, EEIG2, EFCAB11, EFEMP2, EFHD1, EHD3, EHMT2, ELAC1, ELFN1, ELK3, ELL2, EME1, ENDOG, ENHO, ENOSF1, ENTPD7, EPHX2, ERAP1, ERBB2, ERBB3, ERGIC1, ERMARD, ESAM, ESCO2, ESPL1, ETFB, ETHE1, ETS1, ETV6, EVL, EXOC8, EXTL2, F8, FAABTP, FAIM, FAM110A, FAM162A, FAM169A, FAM171A2, FAM219A, FAM234A, FAM241B, FAM32A, FANCD2, FANCF, FASTK, FBXL6, FBXO4, FBXO43, FBXO5, FERMT3, FGF21, FGFR3, FH, FIBCD1, FIGNL1, FIRRM, FKBP10, FKBP4, FKBP7, FLOT2, FLT3LG, FLYWCH1, FNDC10, FOSB, FOSL1, FOXM1, FSCN1, FSCN2, FTL, FUOM, FUT8, FXYD6, FZD1, GABARAPL1, GABARAPL2, GADD45A, GADD45B, GAL3ST1, GALC, GALM, GALNT2, GAS2L3, GCAT, GCHFR, GCLM, GDF1, GDF15, GDPD3, GFY, GGACT, GGCT, GINS1, GJD3, GLA, GLB1L2, GLI1, GLIPR1, GLIS2, GLYCTK, GM2A, GMCL1, GMPPB, GNAZ, GNG7, GOLIM4, GPAA1, GPATCH3, GPI, GPNMB, GPR75, GPSM2, GPT2, GPX3, GPX8, GRAMD1C, GRB14, GRIK1, GRIN3B, GSTM4, GTSE1, GUSB, GVQW3, GXYLT2, H1-0, H1-10, H1-4, H2AC25, H2AJ, H2AZ1, H2AZ2, H2BC18, H3-3A, H6PD, HACE1, HACL1, HACL2, HADH, HAPLN3, HAUS1, HAUS4, HBEGF, HBP1, HBQ1, HDDC3, HEG1, HELB, HERC3, HERC5, HERC6, HERPUD1, HEXD, HEXIM2, HGH1, HGS, HGSNAT, HINT2, HIP1, HIRIP3, HLA-DMB, HLTF, HMCN1, HMG20B, HMGB1, HMGB2, HMGN2, HMGN3, HMMR, HMOX1, HMSD, HOXA6, HOXD8, HSD17B8, HSP90AA1, HSP90AB1, HSP90B1, HSPA1A, HSPA1B, HSPA5, HSPA6, HSPA8, HSPE1, HSPH1, HTR1D, HTRA1, HYPK, ICAM3, IDH2, IDNK, IER3, IER5, IFI27L1, IFI6, IFIT1, IFIT2, IFITM1, IFITM2, IFITM3, IFT25, IFT80, IGFBP2, IGFBP4, IGFLR1, IGIP, IGSF3, IKZF5, IL11, IL11RA, IL12A, IL17RC, IL23A, IL6, IMMP2L, IMPA2, IMPDH2, INPP5J, INSIG1, INSYN1, IQGAP3, ISG15, ISG20, ISYNA1, ITM2C, ITPKA, ITPKC, JADE2, JDP2, JMJD1C, JMJD6, JPH2, JUP, KAT14, KAZALD1, KCNE1, KCNN1, KCTD10, KCTD18, KCTD7, KDELR3, KHK, KIAA0319, KIF11, KIF12, KIF14, KIF15, KIF18A, KIF18B, KIF1A, KIF20A, KIF20B, KIF22, KIFC1, KLF2, KLF6, KLHDC7A, KLHDC7B, KLHDC9, KLHL18, KLHL21, KLHL23, KMT5C, KNL1, KPNA4, KRCC1, KREMEN2, KRT18, LAMA5, LANCL1, LCE3D, LCN12, LCP1, LDAH, LDLR, LEMD1, LFNG, LGALS8, LGALS9, LHPP, LHX2, LIF, LIG1, LIN37, LIPK, LIPT2, LIX1, LLGL1, LMNB1, LNPEP, LPGAT1, LRP11, LRP3, LRP5, LRR1, LRRC1, LRRC20, LRRC56, LRRC69, LRRC73, LRRC75B, LRRCC1, LRTOMT, LSG1, LTB, LTC4S, LY6E, LYPD6, LYRM9, LZTFL1, LZTS2, MACROD1, MACROH2A2, MAD2L1, MAFF, MAFG, MAGI1, MALSU1, MAMDC4, MAMSTR, MAN1C1, MAN2B1, MANBA, MANEA, MAP1A, MAP1LC3B, MAP3K12, MAP3K8, MAPK15, MATK, MB, MBLAC2, MBOAT1, MC5R, MCEE, MDH1B, MDM2, MDP1, MECOM, MECR, MED10, MED30, MED31, MEGF6, METRN, MGLL, MIMS2, MINDY1, MIPEP, MIS18BP1, MISP3, MKI67, MLLT11, MLST8, MMAB, MMP1, MMP10, MMP17, MMP24OS, MMS22L, MMUT, MND1, MNX1, MOSPD3, MOV10, MPC1, MPND, MPP2, MRAP2, MRPL54, MSH5, MSN, MSRB2, MTBP, MTCL2, MTERF2, MTFP1, MTR, MTRES1, MUC1, MUTYH, MXD1, MXD3, MXRA8, MYBL1, MYC, MYH10, MYH14, MYL5, MYLK, MZT1, NABP1, NABP2, NAP1L2, NAP1L5, NAT14, NBN, NCAPD2, NCAPH, NDC80, NDEL1, NDRG1, NDRG4, NDUFA7, NDUFB10, NEBL, NEIL1, NEIL3, NEK2, NEMP2, NEURL1B, NFIX, NGDN, NGF, NHERF2, NHLRC3, NHSL1, NICN1, NICOL1, NINJ1, NIPSNAP1, NIPSNAP2, NME3, NME4, NMU, NNT, NOCT, NOL4L, NOTUM, NOXO1, NPC1, NPLOC4, NR1D1, NR2F6, NR4A2, NRG2, NRIP3, NRM, NRP1, NSMCE1, NSUN6, NT5DC2, NT5E, NT5M, NTN1, NUCKS1, NUDC, NUDT1, NUDT6, NUDT8, NUF2, NUMBL, NUP210, NXF1, OASL, OBSL1, ODAD1, OGDHL, OIP5, OLFML1, OMA1, ONECUT2, OPHN1, ORAI3, OSBPL5, OSER1, OSGEPL1, OXCT1, P2RX3, P3H3, P3H4, P4HA2, PAK6, PAN2, PANX2, PAPPA2, PAPSS1, PAQR3, PAQR4, PARD3B, PARD6A, PARPBP, PASK, PAX6, PBK, PBLD, PBX2, PCBP4, PCDHA3, PCK2, PCLAF, PCNA, PCTP, PCYOX1L, PCYT1A, PDE4DIP, PDE7A, PDGFB, PDGFD, PDGFRL, PDK2, PDK3, PDLIM2, PDZD7, PDZK1, PEA15, PEBP1, PECR, PELO, PEX39, PEX7, PFDN2, PFKFB2, PFKL, PGBD5, PGM1, PGP, PHF1, PHF19, PHLDA2, PHOSPHO2, PI3, PIERCE1, PIF1, PIGF, PIGK, PIGQ, PIGX, PIK3C2B, PIMREG, PISD, PJVK, PKD2, PLAA, PLCB3, PLCD1, PLCH1, PLEKHA5, PLEKHB1, PLEKHF1, PLEKHO2, PLGRKT, PLK1, PLLP, PLPP6, PLXNB1, PMEL, PMVK, PNKD, PNP, PNPLA4, PNPLA8, POC1A, PODXL2, POGLUT2, POLD1, POLR3GL, POMP, PORCN, PPA2, PPID, PPIF, PPL, PPOX, PPP1R13B, PPP1R13L, PPP1R15A, PPP1R1B, PPP1R3E, PPP1R9A, PPP2R2A, PRADC1, PRC1, PRDX2, PRELID2, PRICKLE2, PRIM1, PRIMPOL, PRKCG, PRMT7, PROCA1, PRODH2, PRRT1, PRRT3, PRSS16, PRSS33, PRXL2B, PSAT1, PSG5, PSG6, PSIP1, PSMB10, PSMB7, PSMB9, PSMC1, PSMC4, PSMC5, PSMD12, PSMD13, PSMD14, PSMD2, PSMD6, PSME1, PSME2, PSPC1, PSPH, PSRC1, PTCH1, PTGDS, PTK7, PTMA, PTP4A3, PTPA, PTPN18, PTPRG, PTPRN, PTTG1, PVR, PXMP2, PXMP4, PXN, PXYLP1, R3HDM2, RAB19, RAB26, RAB27A, RAB34, RAB35, RAB37, RAB39A, RAB3A, RAD51B, RAD51C, RAD54B, RAI1, RARG, RASD1, RASSF4, RASSF7, RB1CC1, RBKS, RBL1, RBM11, RBM19, RBM3, RBM48, RCN2, RCOR2, REEP6, RFC4, RFXANK, RFXAP, RHCG, RHOBTB2, RHOU, RHPN1, RIDA, RIMS4, RIOK3, RMI1, RMI2, RNASE7, RNASEH2A, RNASEH2B, RNASET2, RNF170, RNF181, RNF25, RNPEPL1, ROBO1, ROGDI, RPA3, RPL17-C18orf32, RRP12, RSAD2, RSPH1, RSPH14, RTCA, RTN4R, RUBCN, RUSC2, S100A1, S100A13, S100A4, SAA2, SACK1G, SAMD1, SAMD10, SAMD11, SAMD13, SAMHD1, SAPCD1, SAPCD2, SASH1, SAT1, SCARA3, SCLT1, SCMH1, SCNN1D, SCUBE2, SDCBP2, SDHAF3, SDHAF4, SELENOK, SEMA3F, SEMA4F, SEMA4G, SEMA7A, SERPINE1, SESN2, SETX, SFI1, SFN, SFT2D3, SFXN2, SGO2, SH2B2, SH3BP1, SH3BP5L, SHMT1, SIGMAR1, SIK1, SIPA1L3, SIRT5, SIRT7, SIVA1, SIX5, SKA2, SKP2, SLC15A3, SLC16A9, SLC17A7, SLC1A4, SLC20A1, SLC22A17, SLC25A1, SLC25A10, SLC25A11, SLC25A15, SLC25A23, SLC25A29, SLC25A35, SLC25A40, SLC27A5, SLC29A4, SLC2A4RG, SLC33A2, SLC35B2, SLC35G1, SLC44A1, SLC44A2, SLC44A3, SLC47A1, SLC48A1, SLC4A8, SLC5A5, SLC68A1, SLC6A9, SLC7A7, SLIT3, SLITRK5, SLU7, SMAD9, SMARCD3, SMC2, SMIM1, SMIM19, SMTN, SMYD3, SNAPIN, SNIP1, SNRNP25, SNX18, SNX29, SNX7, SOD1, SORT1, SOX15, SPACA6, SPAG5, SPAG9, SPATA20, SPC25, SPDL1, SPOP, SPRR2D, SQSTM1, SRD5A1, SRD5A3, SREBF1, SRR, SSBP2, SSC5D, SSX2IP, ST6GALNAC2, STIM2, STIMATE, STIP1, STKLD1, STMN1, STMN3, STOX1, STRA6, STRADB, STS, STX1A, STYK1, SUCLG2, SUGCT, SUGT1, SUMF2, SUOX, SUPT7L, SUSD3, SVIP, SYNE2, SYT7, TAF13, TANGO2, TARBP1, TASOR, TAX1BP1, TBC1D15, TBC1D5, TBC1D7, TBCD, TBL1X, TCAF1, TCEA2, TCEAL8, TCF19, TCF7, TERF2IP, TESC, TEX264, TEX9, TFDP1, THEM6, THRA, THYN1, TIA1, TK2, TKFC, TLE2, TLE5, TLR3, TM2D2, TM4SF1, TM4SF19, TM7SF2, TMCO6, TMED7-TICAM2, TMEM106B, TMEM106C, TMEM121, TMEM129, TMEM134, TMEM141, TMEM14A, TMEM169, TMEM17, TMEM170B, TMEM175, TMEM187, TMEM191C, TMEM217, TMEM218, TMEM237, TMEM238, TMEM250, TMEM256, TMEM42, TMEM45A, TMEM80, TMEM9, TMPO, TMTC4, TMX4, TNFRSF10D, TNFRSF13C, TNNC1, TNS2, TNS3, TOM1, TONSL, TOP2A, TP53, TPD52L1, TPM1, TPT1, TRAPPC2B, TRAPPC9, TRIM14, TRIOBP, TRIQK, TROAP, TRUB1, TSPAN10, TSPAN15, TSPAN33, TSPAN4, TSPAN9, TST, TTC1, TTC12, TTC13, TTC31, TTK, TTLL1, TTLL6, TTYH3, TUBA4A, TUBB2A, TUBB4A, TUBB6, TUBE1, TXNDC17, TXNRD2, TXNRD3, TYSND1, UACA, UBB, UBC, UBE2C, UBE2H, UBE2L6, UBFD1, UBL3, UBR4, UBTF, UFD1, UNC5B, UPK3B, UPP1, UQCC5, UROS, USP13, VARS2, VASH1, VASN, VCF2, VEGFB, VPS26B, VSIG10, VWA1, WASHC2A, WASHC2C, WBP1, WBP2, WDHD1, WDR54, WDR83, WFS1, WHRN, WIPI1, WNT9A, WWC3, WWOX, XKR7, XTBD1, XXYLT1, XYLT2, YBX2, YEATS4, YOD1, YPEL5, YRDC, ZBED3, ZBED8, ZBTB12, ZBTB43, ZC2HC1A, ZC3H12A, ZC3H6, ZDHHC12, ZDHHC14, ZFAND2A, ZFP36L1, ZIC2, ZMAT1, ZMYM3, ZNF143, ZNF165, ZNF18, ZNF184, ZNF214, ZNF222, ZNF25, ZNF318, ZNF337, ZNF33A, ZNF33B, ZNF350, ZNF358, ZNF362, ZNF394, ZNF395, ZNF467, ZNF580, ZNF608, ZNF618, ZNF681, ZNF738, ZNF76, ZNF761, ZNF775, ZNF778, ZNF862, ZNRD2, ZPR1, ZRSR2, ZSWIM5, ZSWIM6
Column: elife-44161-supp9.xlsx-9_MLN_vs_DMSO-Unnamed_1; elife-44161-supp9.xlsx-9_MLN_vs_DMSO-Unnamed_3
Caption: genes which were significantly (FDR < 0.1) up- or down-regulated upon treatment with MLN2238 (**Supplementary file 9**)  Average differential expression across SMARCB1 RMC and MRT cell lines following DMSO or MLN2238 treatment

Genes (1483): AADAT, ABAT, ABCA2, ABCA3, ABCA7, ABCB10, ABHD10, ABHD12, ABHD14A, ABHD17C, ABHD3, ABHD4, ABL2, ACACB, ACADM, ACADSB, ACAP1, ACAP3, ACBD4, ACBD7, ACOT13, ACSF2, ACSM3, ACTR1B, ADAM22, ADAM32, ADAP1, ADCK1, ADCY3, ADCY6, ADGRB2, ADORA1, ADRA2C, ADRM1, ADSS1, AGER, AGFG2, AGL, AGPAT1, AGRN, AHSA1, AIF1L, AIG1, AKAP12, AKAP5, AKR1B1, AKR7A2, ALAD, ALDH16A1, ALDH3A2, ALDH5A1, ALDH6A1, ALDH7A1, ALG6, ALKBH6, ALOXE3, AMACR, AMT, AMY2B, ANAPC11, ANAPC16, ANGPTL4, ANK1, ANKRD36, ANKRD36B, ANLN, ANO8, ANP32A, ANTKMT, ANTXR1, ANXA11, ANXA4, AOC2, AOX1, AP5Z1, APBB3, APEH, APLP1, APOL2, APOM, ARC, ARHGAP11A, ARHGAP33, ARHGAP4, ARHGEF17, ARHGEF39, ARHGEF40, ARHGEF9, ARL2, ARL4D, ARL6IP4, ARMC2, ARMC7, ARPIN, ARSD, ARV1, ASB13, ASF1B, ASIC1, ASPM, ASRGL1, ATAD3B, ATF3, ATG10, ATG14, ATG16L2, ATG2A, ATG4A, ATG9B, ATOSB, ATP23, ATP6V0E2, ATP6V1B1, ATPAF1, ATRAID, AURKA, AURKB, AVPI1, AXIN2, B3GALT9, B4GALNT1, B4GALNT4, B4GAT1, BACE1, BAG3, BBLN, BBS2, BCAM, BCKDHB, BCKDK, BCL2L2-PABPN1, BCL7C, BCO1, BCOR, BDH2, BEX3, BHLHE40, BIRC5, BIVM, BIVM-ERCC5, BLOC1S1, BLOC1S3, BMF, BMP1, BNIP3L, BORA, BRCA1, BRCA2, BRF2, BRI3BP, BRIP1, BSDC1, BUB1, C11orf71, C16orf46, C16orf86, C16orf95, C17orf67, C1QL1, C1QL4, C1QTNF6, C1R, C20orf96, C21orf58, C2CD5, C2orf15, C3, C3orf18, C3orf52, C4orf33, C5, C5orf34, C6orf62, C9orf40, C9orf72, CA11, CA9, CACNA1D, CACNA1G, CACNA1I, CACNG7, CACNG8, CACYBP, CALCB, CALM2, CALM3, CALY, CAMK2N2, CARF, CASKIN2, CAT, CATIP, CBR4, CBX5, CBX7, CBX8, CCDC106, CCDC110, CCDC138, CCDC25, CCDC28B, CCDC69, CCDC74A, CCDC74B, CCDC78, CCDC8, CCDC85B, CCDC92, CCK, CCL26, CCM2L, CCN1, CCNA2, CCNB1, CCNB2, CCNF, CCNI2, CCT6B, CD34, CD68, CD79A, CD99L2, CDC20, CDC37, CDC42EP2, CDC42EP4, CDC7, CDCA2, CDCA3, CDCA7, CDCA8, CDH24, CDH4, CDHR3, CDK1, CDK18, CDKN1A, CDKN2C, CEACAM19, CELSR1, CELSR2, CENPA, CENPE, CENPF, CENPK, CENPM, CENPS, CEP120, CEP162, CEP63, CERCAM, CERS1, CES3, CETN3, CFAP221, CFD, CGN, CGREF1, CHEK2, CHGA, CHMP1B, CHMP5, CHORDC1, CHPF2, CHST14, CHST4, CHTF18, CIB2, CILK1, CIT, CKAP2L, CLCN2, CLDN14, CLEC11A, CLIP1, CLK1, CLK3, CLN8, CLSTN2, CLU, CLYBL, CMC4, CNFN, CNIH2, CNST, CNTLN, CNTNAP1, CNTNAP3, CNTRL, COA5, COL26A1, COL9A1, COL9A3, COMMD8, COMTD1, COPG2, COQ2, COQ3, COQ8B, CORO1A, COX18, COXFA4L2, CP, CPEB1, CPOX, CPS1, CRACD, CRACDL, CRACR2B, CRAT, CRCT1, CREBRF, CREM, CRIP2, CRISPLD1, CROCC, CROT, CRY2, CRYL1, CSF3, CSRNP1, CSTB, CTDSP1, CTDSPL, CTNNBIP1, CTSD, CTSH, CTSL, CTU1, CTXN1, CXXC4, CXXC5, CYB5D2, CYB5R1, CYB5R5, CYLD, CYP26A1, CYS1, CZIB, D2HGDH, DAG1, DAGLA, DAGLB, DAP3, DAPK3, DBF4, DBP, DCAF4, DCK, DCLRE1A, DCUN1D3, DDB2, DDIT3, DDX27, DECR1, DEDD2, DEFB103A, DEFB103B, DEFB4A, DEK, DENND2C, DENND6B, DEPDC1, DEPDC1B, DGAT2, DGCR6, DGCR6L, DHDDS, DHFR, DHRS7B, DHTKD1, DIS3L, DLG3, DLGAP5, DMAC1, DMTN, DMXL2, DNA2, DNAAF3, DNAJA1, DNAJB1, DNAJB13, DNAJB4, DNAJB6, DNAJB9, DNAJC2, DNASE2, DNM3, DNPH1, DNTTIP2, DOC2A, DPH3, DPH6, DPM3, DPYSL5, DSN1, DTWD2, DUSP1, DUSP5, DUT, DYNC1I1, DYNC2I2, E2F7, EAF1, EBAG9, ECT2, EEF1A2, EEF2K, EEFSEC, EEIG2, EFCAB11, EFEMP2, EFHD1, EHD3, EHMT2, EID3, EIF1AD, ELAC1, ELFN1, ELK3, ELL2, EME1, ENDOG, ENHO, ENOSF1, ENTPD7, EPHX2, ERAP1, ERBB2, ERBB3, ERGIC1, ERMARD, ESAM, ESCO2, ESPL1, ETFB, ETHE1, ETS1, ETV6, EVL, EXOC8, EXTL2, F8, FAABTP, FAIM, FAM110A, FAM162A, FAM169A, FAM171A2, FAM219A, FAM234A, FAM241B, FAM32A, FANCD2, FANCF, FASTK, FBXL6, FBXO4, FBXO43, FBXO5, FERMT3, FGF21, FGFR3, FH, FIBCD1, FIGNL1, FIRRM, FKBP10, FKBP4, FKBP7, FLOT2, FLT3LG, FLYWCH1, FNDC10, FOSB, FOSL1, FOXM1, FSCN1, FSCN2, FTL, FUOM, FUT8, FXYD6, FZD1, GABARAPL1, GABARAPL2, GADD45A, GADD45B, GAL3ST1, GALC, GALM, GALNT2, GAMT, GAS2L3, GCAT, GCHFR, GCLM, GDF1, GDF15, GDPD3, GFY, GGACT, GGCT, GINS1, GJD3, GLA, GLB1L2, GLCE, GLI1, GLIPR1, GLIS2, GLYCTK, GM2A, GMCL1, GMPPB, GNAZ, GNG7, GOLIM4, GPAA1, GPATCH3, GPI, GPNMB, GPR137C, GPR75, GPSM2, GPT2, GPX3, GPX4, GPX8, GRAMD1C, GRB14, GRIK1, GRIN3B, GSTM4, GTSE1, GUSB, GVQW3, GXYLT2, H1-0, H1-10, H1-4, H2AC25, H2AJ, H2AX, H2AZ1, H2AZ2, H2BC18, H3-3A, H6PD, HACE1, HACL1, HACL2, HADH, HAGHL, HAPLN3, HAUS1, HAUS4, HBEGF, HBP1, HBQ1, HCFC1R1, HDDC3, HEG1, HELB, HERC3, HERC5, HERC6, HERPUD1, HEXD, HEXIM2, HGH1, HGS, HGSNAT, HINT2, HIP1, HIRIP3, HLA-DMB, HLTF, HMCN1, HMG20B, HMGB1, HMGB2, HMGN2, HMGN3, HMMR, HMOX1, HMSD, HOXA6, HOXD8, HSD11B1L, HSD17B8, HSP90AA1, HSP90AB1, HSP90B1, HSPA1A, HSPA1B, HSPA5, HSPA6, HSPA8, HSPB8, HSPE1, HSPH1, HTR1D, HTRA1, HYPK, ICAM3, ICAM5, IDH2, IDNK, IER3, IER5, IFI27L1, IFI6, IFIT1, IFIT2, IFITM1, IFITM2, IFITM3, IFT25, IFT70B, IFT80, IGFBP2, IGFBP4, IGFLR1, IGIP, IGSF3, IKZF5, IL11, IL11RA, IL12A, IL17RC, IL23A, IL6, IMMP2L, IMPA2, IMPDH2, INPP5J, INSIG1, INSYN1, IQGAP3, ISG15, ISG20, ISYNA1, ITM2C, ITPKA, ITPKC, JADE2, JDP2, JMJD1C, JMJD6, JPH2, JUP, KANK2, KAT14, KAZALD1, KCNE1, KCNN1, KCTD10, KCTD18, KCTD19, KCTD7, KDELR3, KDM6B, KHK, KIAA0319, KIF11, KIF12, KIF14, KIF15, KIF18A, KIF18B, KIF1A, KIF20A, KIF20B, KIF22, KIF23, KIFC1, KLF2, KLF6, KLHDC7A, KLHDC7B, KLHDC9, KLHL18, KLHL21, KMT5C, KNL1, KPNA4, KRCC1, KREMEN2, KRT18, LAMA5, LANCL1, LCE3D, LCN12, LCP1, LDAH, LDLR, LEMD1, LFNG, LGALS8, LGALS9, LHPP, LHX2, LIF, LIG1, LIN37, LIPK, LIPT2, LIX1, LLGL1, LMNB1, LNPEP, LOC122539214, LOC730098, LPGAT1, LRP11, LRP3, LRP5, LRR1, LRRC1, LRRC20, LRRC45, LRRC51, LRRC56, LRRC69, LRRC73, LRRC75B, LRRCC1, LSG1, LSM4, LTB, LTC4S, LY6E, LYPD6, LYRM9, LZTFL1, LZTS2, MACROD1, MACROH2A2, MAD2L1, MAFF, MAFG, MAGI1, MALSU1, MAMDC4, MAMSTR, MAN1C1, MAN2B1, MANBA, MANEA, MANSC1, MAP1A, MAP1LC3B, MAP3K12, MAP3K8, MAPK15, MATCAP1, MATK, MB, MBLAC2, MBOAT1, MC5R, MCEE, MDH1B, MDM2, MDP1, MECOM, MECR, MED10, MED30, MED31, MEGF6, METRN, MGLL, MIF4GD, MIMS2, MINDY1, MIPEP, MIS18BP1, MISP3, MKI67, MLLT11, MLST8, MMAB, MMP1, MMP10, MMP17, MMP24OS, MMS22L, MMUT, MND1, MNX1, MOSPD3, MOV10, MPC1, MPND, MPP2, MRAP2, MRC2, MRPL54, MSH5, MSN, MSRB2, MTBP, MTCL2, MTERF2, MTFP1, MTR, MTRES1, MUC1, MUTYH, MXD1, MXD3, MXRA8, MYBL1, MYC, MYH10, MYH14, MYL5, MYLK, MZT1, NABP1, NABP2, NAP1L2, NAP1L5, NAT14, NBN, NCAPD2, NCAPH, NDC80, NDEL1, NDRG1, NDRG4, NDUFA7, NDUFB10, NEBL, NEIL1, NEIL3, NEK2, NEMP2, NEURL1B, NFIX, NGDN, NGF, NHERF2, NHLRC3, NHSL1, NICN1, NICOL1, NINJ1, NIPSNAP1, NIPSNAP2, NME3, NME4, NMU, NNT, NOCT, NOL4L, NOTUM, NOXO1, NPC1, NPLOC4, NR1D1, NR2F6, NR4A2, NRG2, NRIP3, NRM, NRP1, NRTN, NSMCE1, NSUN6, NT5DC2, NT5E, NT5M, NTN1, NUCKS1, NUDC, NUDT1, NUDT6, NUDT7, NUDT8, NUF2, NUMBL, NUP210, NXF1, OASL, OBSL1, ODAD1, OGDHL, OIP5, OLFML1, OMA1, ONECUT2, OPHN1, ORAI3, OSBPL5, OSER1, OSGEPL1, OXCT1, P2RX3, P3H3, P3H4, P4HA2, PAFAH1B3, PAN2, PANX2, PAPPA2, PAPSS1, PAQR3, PAQR4, PARD3B, PARD6A, PARPBP, PASK, PAX6, PBK, PBLD, PBX2, PCBP4, PCDHA3, PCK2, PCLAF, PCNA, PCSK6, PCTP, PCYOX1L, PCYT1A, PDE4DIP, PDE7A, PDGFB, PDGFD, PDGFRL, PDK2, PDK3, PDLIM2, PDZD7, PDZK1, PEA15, PEBP1, PECR, PELO, PEX11G, PEX39, PEX7, PFDN2, PFKFB2, PFKL, PGBD5, PGLS, PGM1, PGP, PHF1, PHF19, PHLDA2, PHOSPHO2, PI3, PIERCE1, PIF1, PIGF, PIGK, PIGQ, PIGX, PIK3C2B, PIMREG, PISD, PJVK, PKD2, PLAA, PLCB3, PLCD1, PLCH1, PLEKHA5, PLEKHB1, PLEKHF1, PLEKHH3, PLEKHJ1, PLEKHM1, PLEKHO2, PLGRKT, PLIN3, PLK1, PLLP, PLPP6, PLXNB1, PMEL, PMVK, PNKD, PNP, PNPLA4, PNPLA8, POC1A, PODXL2, POGLUT2, POLD1, POLR3GL, POMP, PORCN, PPA2, PPID, PPIF, PPL, PPOX, PPP1R13B, PPP1R13L, PPP1R15A, PPP1R1B, PPP1R3E, PPP1R9A, PPP2R2A, PRADC1, PRC1, PRDX2, PRELID2, PRICKLE2, PRIM1, PRIMPOL, PRKCG, PRMT7, PROCA1, PRODH2, PRR11, PRR15L, PRRT1, PRRT3, PRSS16, PRSS33, PRXL2B, PSAT1, PSG5, PSG6, PSIP1, PSMB10, PSMB7, PSMB9, PSMC1, PSMC4, PSMC5, PSMD12, PSMD13, PSMD14, PSMD2, PSMD6, PSME1, PSME2, PSPC1, PSPH, PSRC1, PTCH1, PTGDS, PTK7, PTMA, PTMS, PTP4A3, PTPA, PTPN18, PTPRG, PTPRN, PTTG1, PVR, PXMP2, PXMP4, PXN, PXYLP1, R3HDM2, RAB19, RAB26, RAB27A, RAB34, RAB35, RAB37, RAB39A, RAB3A, RAD51B, RAD51C, RAD54B, RAI1, RARG, RASD1, RASSF4, RASSF7, RB1CC1, RBKS, RBL1, RBM11, RBM19, RBM3, RBM48, RCN2, RCOR2, REEP6, RELT, RFC4, RFXANK, RFXAP, RHCG, RHOBTB2, RHOU, RHPN1, RIDA, RIMS4, RIN1, RIOK3, RMI1, RMI2, RNASE7, RNASEH2A, RNASEH2B, RNASEH2C, RNASET2, RNF170, RNF181, RNF213, RNF25, RNPEPL1, ROBO1, ROGDI, RPA3, RPL17-C18orf32, RRP12, RSAD2, RSPH1, RSPH14, RTCA, RTN4R, RUBCN, RUSC2, S100A1, S100A13, S100A4, S1PR5, SAA2, SACK1G, SAMD1, SAMD10, SAMD11, SAMD13, SAMD4B, SAMHD1, SAPCD1, SAPCD2, SASH1, SAT1, SBK1, SCARA3, SCLT1, SCMH1, SCNN1D, SCRN2, SCUBE2, SDCBP2, SDHAF3, SDHAF4, SELENOK, SEMA3F, SEMA4F, SEMA4G, SEMA7A, SEPTIN1, SEPTIN6, SEPTIN8, SERPINE1, SESN2, SETX, SFI1, SFN, SFT2D3, SFXN2, SGO2, SH2B2, SH3BP1, SH3BP5L, SHMT1, SIAE, SIGMAR1, SIK1, SIPA1L1, SIPA1L3, SIRT5, SIRT7, SIVA1, SIX5, SKA2, SKP2, SLC15A3, SLC16A9, SLC17A7, SLC1A4, SLC20A1, SLC22A17, SLC25A1, SLC25A10, SLC25A11, SLC25A15, SLC25A23, SLC25A29, SLC25A35, SLC25A40, SLC27A5, SLC29A4, SLC2A4RG, SLC33A2, SLC35B2, SLC35G1, SLC37A4, SLC44A1, SLC44A2, SLC44A3, SLC47A1, SLC48A1, SLC4A8, SLC5A5, SLC68A1, SLC6A9, SLC7A7, SLIT3, SLITRK5, SLU7, SMAD9, SMARCD3, SMC2, SMIM1, SMIM19, SMTN, SMYD3, SNAPIN, SNIP1, SNRNP25, SNX18, SNX29, SNX7, SOD1, SORT1, SOX15, SPACA6, SPAG5, SPAG9, SPATA20, SPATA7, SPC24, SPC25, SPDL1, SPOP, SPRR2D, SQSTM1, SRD5A1, SRD5A3, SREBF1, SRR, SSBP2, SSBP4, SSC5D, SSX2IP, ST6GALNAC2, STIM2, STIMATE, STIP1, STKLD1, STMN1, STMN3, STOX1, STRA6, STRADB, STS, STX1A, STYK1, SUCLG2, SUGCT, SUGT1, SUMF2, SUOX, SUPT7L, SUSD3, SVIP, SYNE2, SYT7, TAF13, TAFAZZIN, TAGLN, TANGO2, TARBP1, TASOR, TAX1BP1, TBC1D15, TBC1D5, TBCD, TBL1X, TCAF1, TCEA2, TCEAL8, TCF19, TCF7, TEAD2, TERF2IP, TESC, TEX264, TEX9, TFDP1, THEM6, THRA, THYN1, TIA1, TK2, TKFC, TLE2, TLE5, TLR3, TM2D2, TM4SF1, TM4SF19, TM7SF2, TMCO6, TMED7-TICAM2, TMEM106B, TMEM106C, TMEM107, TMEM121, TMEM129, TMEM134, TMEM141, TMEM143, TMEM14A, TMEM160, TMEM169, TMEM17, TMEM170B, TMEM175, TMEM187, TMEM191C, TMEM217, TMEM218, TMEM237, TMEM238, TMEM250, TMEM256, TMEM42, TMEM45A, TMEM59L, TMEM80, TMEM9, TMPO, TMTC4, TMX4, TNFRSF10D, TNFRSF13C, TNNC1, TNNI3, TNS2, TNS3, TOM1, TONSL, TOP2A, TP53, TPD52L1, TPM1, TPT1, TRAPPC2B, TRAPPC9, TRIM14, TRIOBP, TRIQK, TROAP, TRUB1, TSPAN10, TSPAN15, TSPAN33, TSPAN4, TSPAN9, TST, TTC1, TTC12, TTC13, TTC31, TTK, TTLL1, TTLL6, TTYH3, TUBA4A, TUBB2A, TUBB4A, TUBB6, TUBE1, TXNDC16, TXNDC17, TXNRD2, TXNRD3, TYSND1, UACA, UBB, UBC, UBE2C, UBE2H, UBE2L6, UBFD1, UBL3, UBR4, UBTF, UFD1, UNC5B, UPK3B, UPP1, UQCC5, UROS, USP13, VARS2, VASH1, VASN, VCF2, VEGFB, VPS26B, VSIG10, VWA1, WASHC2A, WASHC2C, WBP1, WBP2, WDHD1, WDR54, WDR83, WFS1, WHRN, WIPI1, WNT9A, WWC3, WWOX, XKR7, XRCC1, XTBD1, XXYLT1, XYLT2, YBX2, YEATS4, YOD1, YPEL5, YRDC, ZBED3, ZBED8, ZBTB12, ZBTB43, ZC2HC1A, ZC3H12A, ZC3H6, ZDHHC12, ZDHHC14, ZFAND2A, ZFP36, ZFP36L1, ZIC2, ZMAT1, ZMYM3, ZNF143, ZNF165, ZNF18, ZNF184, ZNF214, ZNF222, ZNF25, ZNF318, ZNF337, ZNF33A, ZNF33B, ZNF350, ZNF358, ZNF362, ZNF394, ZNF395, ZNF467, ZNF473, ZNF580, ZNF608, ZNF618, ZNF681, ZNF738, ZNF76, ZNF761, ZNF775, ZNF778, ZNF862, ZNRD2, ZPR1, ZRSR2, ZSWIM5, ZSWIM6
Column: elife-44161-supp9.xlsx-9_MLN_vs_DMSO-Unnamed_2

Genes (524): ABCA1, ABCE1, ABHD15, ACAA1, ACSS2, ACTN1, ACTN4, ADAM9, ADCY3, ADGRB2, ADGRG1, ADNP2, AFAP1, AHCTF1, AIRIM, ALCAM, ANKRD13A, ANKRD50, ANLN, ANTXR1, ANXA2, ANXA4, APOL6, APP, ARHGAP10, ARHGAP11A, ARHGAP19, ARL4D, ARL6IP5, ARPC5, ARRB1, ARRDC2, ARSA, ARSJ, ASF1A, ASF1B, ASPNAT, ASS1, ATP2B4, ATP7B, ATP8B1, AURKB, AVPI1, B2M, B3GNT2, B4GALNT1, BACH1, BAZ1B, BCAR3, BIRC5, BMP1, BRCA1, BRI3BP, BUB1, BUD23, BYSL, C11orf96, C6orf62, CALCRL, CALM1, CAP2, CAPN2, CARHSP1, CASP8AP2, CAST, CAVIN1, CBLB, CCDC159, CCDC186, CCDC47, CCDC86, CCDC9B, CCN1, CCNA2, CCNB1, CCNF, CD320, CD81, CDC20, CDC6, CDCA5, CDCA8, CDH3, CDKN1A, CDKN2B, CDON, CDT1, CEACAM1, CENPE, CENPF, CEP15, CEP55, CERS6, CHAF1B, CHMP4B, CHPF2, CHST11, CKAP4, CKS1B, CKS2, CLIC4, CLU, CNN3, CNTNAP3, CNTNAP3B, COL18A1, COMMD7, COMT, CORO1C, CORO2A, CORO2B, CP, CPA4, CPD, CPE, CPPED1, CRIM1, CRYAB, CSF1, CSRP1, CTDSPL, CTIF, CTNNAL1, CTNNB1, CTNND1, CTSB, CTSV, CTTNBP2NL, CYLD, CYSTM1, CYTH3, DAAM1, DBF4, DCK, DDAH1, DDX11, DDX39A, DDX51, DDX55, DENND2B, DENND5B, DEPTOR, DHRS13, DLGAP5, DNAJA3, DNAJC15, DOCK4, DONSON, DPAGT1, DST, DTX3L, DUSP5, E2F2, EDEM1, EFCAB14, EFNA1, EHBP1, EHD4, ENDOD1, ENTR1, EPB41L1, EPOR, EPS8, ERGIC1, EXO1, EXT1, F11R, FADS1, FAM13B, FANCG, FAT4, FBN1, FCHO1, FER, FGF2, FGFR4, FHL2, FLNA, FMNL1, FMNL2, FOXM1, FOXO1, FOXO4, FSTL1, FZD4, FZD7, G6PD, GABARAP, GALNT10, GALNT7, GART, GBP2, GCLM, GINS2, GLCE, GNL3, GPC1, GPC6, GPRC5B, GTPBP4, GTSE1, H2AX, HCFC1R1, HCN3, HEATR5A, HEG1, HIBADH, HJURP, HLA-A, HLA-B, HMMR, HMOX1, HOMER3, HTRA1, IFI6, IGFBP2, IGFBP4, IL4R, IL6ST, ILK, IQGAP1, ITGA3, ITGA5, ITGAV, ITGB5, ITM2B, ITSN1, JAK1, JUN, JUP, KCNB1, KDM4B, KDM5B, KIAA0319L, KIF11, KIF15, KIF22, KIF2C, KIF4A, KIFC1, KLHDC8B, KNSTRN, KREMEN2, L1CAM, LAMB1, LBH, LEPROT, LGALS3BP, LGR4, LHFPL2, LIMA1, LMNB2, LOXL2, LOXL4, LRRC58, LRRFIP1, LTBP1, LTV1, LUZP1, MACF1, MAGED1, MAK16, MAMLD1, MANF, MAP1B, MAPKAPK2, MATN2, MCM2, MCM4, MCM6, MED1, MEGF9, MELK, MFGE8, MFSD6, MGST3, MIS18A, MKI67, MMP15, MMP2, MMS22L, MOB3C, MOSPD1, MRC2, MRTFB, MSN, MVP, MXRA8, MYBL2, MYC, MYH9, MYL6, NAA15, NADSYN1, NANOS1, NBEAL2, NCAPD2, NCAPD3, NCAPG, NCAPG2, NDC1, NDC80, NDRG1, NDRG4, NEBL, NEK2, NEMP1, NIPAL3, NLN, NOL11, NOP16, NOP2, NOP58, NQO2, NRARP, NUAK1, NUP107, NUP153, NUP205, NUP58, NUP85, NUSAP1, OAZ1, ODF2, OIP5, OPTN, ORC1, ORC3, ORC6, OSBPL9, P4HA2, PALLD, PAM, PAPSS2, PAQR4, PARP9, PARVA, PBK, PCF11, PCMTD1, PCNT, PDCD11, PDE5A, PDIA5, PDLIM1, PDLIM7, PDP1, PEA15, PELI1, PER1, PER3, PGM2L1, PIGU, PINK1, PKMYT1, PLA2G4A, PLCD3, PLEKHA2, PLEKHM1, PLK1, PLS3, PMP22, PNN, POGK, POGLUT3, POLD3, POLR3G, POLRMT, PPAT, PPFIBP1, PPL, PPP1R2, PPP1R3E, PPP2CB, PREX1, PRMT2IP, PRPF4, PRR11, PRSS23, PRX, PSRC1, PTP4A1, PTRH2, PUS7, PXDC1, QSOX1, RAB11FIP5, RAB3B, RALA, RASAL2, RBPMS, RCN1, REEP4, REEP5, RHBDD2, RHOB, RHOBTB3, RHOC, RIOK3, RIPOR3, RPF2, RPP25, RRAGD, RRM2, RRN3, RTL8C, RTN4, S100A16, SACK1D, SACS, SAMHD1, SAPCD2, SCD5, SDAD1, SDC3, SDC4, SEC11C, SEC14L2, SEC22B, SEC24D, SEL1L3, SEMA7A, SEPHS1, SERPINE2, SETD7, SGO2, SH2D5, SH3BP4, SH3BP5, SH3D19, SH3RF1, SHC2, SIK3, SKA1, SKA3, SLC12A2, SLC16A9, SLC29A1, SLC67A1, SLITRK5, SMARCB1, SMCR8, SMURF2, SNRPA, SOX13, SPAG5, SPARC, SPATA13, SPATS2L, SPECC1, SPTLC2, SRD5A3, SRPX2, SRXN1, SSBP2, STARD10, STIL, STK17A, STX3, SULF2, SYNE2, SYNJ2, SYNPO, TACC3, TAGLN2, TANC1, TASOR2, TBC1D1, TCERG1, TEAD4, TGM2, THSD4, TIAM1, TIGD1, TIPIN, TLE1, TMEM121, TMEM158, TMEM52, TMEM65, TMOD3, TNC, TNNI3, TOP2A, TP53INP1, TPGS2, TPX2, TRAK1, TRIO, TRIP13, TSPAN14, TSPAN15, TSPAN3, TSPYL2, TTK, TTYH3, TULP4, UBASH3B, UBE2C, UBE2H, UBE2S, UBL3, URB1, VASN, VPS4A, VSIR, VSTM2L, WDFY2, WDR3, WDR62, WDR76, WDTC1, WRN, XRCC2, YWHAZ, ZC3H7B, ZFP30, ZMIZ1, ZNF239, ZNF354B, ZNF367, ZNF518B, ZNF569, ZNF609
Column: elife-44161-supp6.xlsx-6_Differential_expression-Supp_Table_6_Differential_Expression_of_Genes_when_SMARCB1_is_re-expressed_and_compared_with_TARGET
Caption: significantly overlapped between the RMC and MRT cell lines (hypergeometric p-value less than 4.035e-63; **Supplementary file 6**)  Average differential expression across inducible SMARCB1 RMC and MRT cell lines following SMARCB1 re-expression along with comparison to TARGET

Paper: PMC6436895
